Paper: PMC8515767
Source: Rummagene, which extracts columns of genes from supplementary tables. Genes are given as human symbols even where the study used another organism, and not in the table's order.

Column: 12880_2021_Article_682.nxml--Cervical_nerve
Caption: The ultrasound display rates of C2, C3 and C4 were **1**  Measurements of normal cervical nerve roots and nerves by ultrasonography (n = 44, 22 subjects, bilateral)Cervical plexusC2C3C4MeanBrachial plexusC5C6C7C8
Genes (6): C2, C3, C4A, C5, C6, C7
